Paper: PMC9160220
Gene lists read by software from the paper's tables and supplementary files (Rummagene). Names were converted to human gene symbols, whatever the organism studied; row order is not kept.

Column: 41398_2022_1996_MOESM1_ESM.xlsx-Sheet_1-NearestGeneAnnotation
Caption: suggestive p-values (p < 1E-05) were discerned for 21 further CpGs (see Supplementary Table **S1**)  Electronic Supplementary Table S1
Genes (18): SHOX2 DHFR CRYBG3 TCEA1 MECOM SH3TC2 KIF26B RAE1 PGAP2 LTBP4 KRT19 ZNF843 WWOX GNAQ GNG7 FOXP1 TCIM WDR20

Column: 41398_2022_1996_MOESM1_ESM.xlsx-Sheet_1-UCSCRefGeneName
Caption: suggestive p-values (p < 1E-05) were discerned for 21 further CpGs (see Supplementary Table **S1**)  Electronic Supplementary Table S1
Genes (9): DHFR LTBP4 MECOM ZNF843 KIF26B GNG7 CRYBG3 GNAQ WDR20
